Paper: PMC7286778
Source: Rummagene, which extracts columns of genes from supplementary tables. Genes are given as human symbols even where the study used another organism, and not in the table's order.

Column: NIHMS1544959-supplement-2.xlsx-Targets-Gene
Caption: instructions. Custom-designed bait libraries were used to target the coding regions of 480 genes (**Supplementary Table 1**)
Genes (475): ABL1 ABL2 ACVR1 ACVR1B AJUBA AKT1 AKT2 AKT3 ALK APC APOBEC3G AR ARAF ARFRP1 ARHGAP35 ARID1A ARID1B ARID2 ARID5B ASH2L ASXL1 ASXL2 ATF1 ATM ATR ATRX AURKA AURKB AXIN1 AXIN2 AXL BAP1 BARD1 BCL2 BCL2A1 BCL2L1 BCL2L12 BCL2L2 BCL6 BCOR BCORL1 BLM BRAF BRCA1 BRCA2 BRD4 BRIP1 BTG1 BTK CALR CARD11 CBFB CBL CBLB CCN6 CCND1 CCND2 CCND3 CCNE1 CD274 CD79A CD79B CDC42 CDC73 CDH1 CDK12 CDK4 CDK6 CDK8 CDKN1A CDKN1B CDKN2A CDKN2B CDKN2C CEBPA CHD1 CHD2 CHD4 CHD5 CHEK1 CHEK2 CIC CLDN18 CNOT3 COL1A1 COL2A1 CRCT1 CREB1 CREBBP CRKL CSF1R CSF3R CTCF CTNNA1 CTNNB1 CUL3 CUX1 CXCR4 CYLD DCC DDIT3 DDR2 DDX3X DDX41 DGKH DICER1 DIS3 DNAJB1 DNMT3A DOT1L DUSP2 DUSP4 DUSP6 DYNC1I1 EBF1 EDNRB EGFR EGR1 EIF1AX ELF3 ELOC EP300 EPCAM EPHA2 EPHA3 EPHA5 EPHA7 EPHB1 EPOR ERBB2 ERBB3 ERBB4 ERCC1 ERCC2 ERG ERRFI1 ESPL1 ESR1 ESR2 ETS1 ETV6 EWSR1 EZH1 EZH2 FANCA FANCC FANCE FANCF FANCG FANCL FAT1 FAT3 FBXW7 FGF10 FGF14 FGF19 FGF23 FGF3 FGF4 FGF6 FGFR1 FGFR2 FGFR3 FGFR4 FH FLCN FLT1 FLT3 FLT4 FOXA1 FOXL2 FOXO1 FOXP1 FRS2 FUBP1 FUS FYN GAB2 GATA1 GATA2 GATA3 GLI1 GLI2 GNA11 GNA13 GNAQ GNAS GPC3 GRIN2A GRM3 GSK3B H3-3A H3-3B H3C2 HDAC4 HDAC9 HEY1 HGF HIF1A HMGA2 HNF1A HOXB13 HRAS HSP90AB1 HSPA2 HSPA5 ID3 IDH1 IDH2 IGF1R IGF2 IGF2R IKBKE IKZF1 IKZF2 IKZF3 IL2RB IL7R INHBA INPP4B IPMK IRF4 IRS2 JAK1 JAK2 JAK3 JAZF1 KDM5A KDM5C KDM6A KDR KEAP1 KIT KLF4 KLHL6 KMT2A KMT2B KMT2D KNSTRN KRAS LEF1 LIFR LRP1B LRRK2 LZTR1 MAML2 MAP2K1 MAP2K2 MAP2K4 MAP3K1 MAP3K2 MAP3K5 MAP3K7 MAP3K9 MAPK1 MCL1 MDM2 MDM4 MED12 MEF2B MEN1 MET MGA MGMT MITF MLH1 MLH3 MPL MRE11 MSH2 MSH3 MSH6 MTOR MUTYH MYB MYBL1 MYC MYCL MYCN MYD88 MYH9 NAV3 NBN NCKAP5 NCOA2 NCOA3 NCOR1 NF1 NF2 NFE2L2 NFKBIA NFKBIE NIPBL NKX2-1 NOTCH1 NOTCH3 NPM1 NRAS NSD1 NSD2 NT5C2 NTRK1 NTRK2 NTRK3 NUP93 NUTM1 OR5L1 PAK1 PAK3 PALB2 PAX3 PAX5 PAX7 PAX8 PBRM1 PDCD1LG2 PDGFB PDGFRA PDGFRB PDK1 PHF6 PHOX2B PIK3CA PIK3CG PIK3R1 PIK3R2 PLAG1 PLCB4 PMS1 POLD1 POLE POLQ POT1 POU3F2 PPM1D PPP2R1A PPP6C PRDM1 PREX2 PRKACA PRKAG2 PRKAR1A PRKCA PRKCH PRKDC PRKN PTCH1 PTCH2 PTEN PTK2B PTPN1 PTPN11 PTPRB PTPRD PTPRK PTPRT RAC1 RAD21 RAD50 RAD51 RAD51C RAD51D RAF1 RARA RASA1 RASA2 RB1 RBM10 REL RELA RET RHEB RHOA RICTOR RIT1 RNF43 ROBO1 ROS1 RPL10 RPTOR RRAGC RRAS RRAS2 RSPO2 RSPO3 RUNX1 RUNX1T1 SDHB SDHD SETBP1 SETD2 SF3B1 SH2B3 SHH SIN3A SLIT2 SLITRK6 SMAD2 SMAD3 SMAD4 SMARCA2 SMARCA4 SMARCB1 SMC1A SMC3 SMO SNCAIP SOCS1 SOS1 SOS2 SOX10 SOX2 SOX9 SPEN SPOP SPRED1 SPRY1 SPRY2 SPRY4 SPTA1 SRC SRSF2 SS18 STAG2 STAT3 STAT4 STAT6 STK11 SUFU SYK SYNE1 TADA1 TBX3 TCF7L2 TENT5C TERT TET2 TFE3 TFEB TGFBR2 TLR4 TMPRSS2 TNFAIP3 TNFRSF14 TOP1 TOP2A TP53 TRAF3 TRAF7 TRIM28 TSC1 TSC2 TSHR TSHZ2 TSHZ3 TSLP TTYH1 TYK2 U2AF1 USP6 USP7 VEGFA VHL WRN WT1 XBP1 XPO1 YAP1 YWHAE ZBTB20 ZFHX3 ZMYM3 ZNF217 ZNF703 ZRSR2

Column: NIHMS1544959-supplement-2.xlsx-Translocations_Rearrangements-UCSF_500_Rearrangements
Caption: instructions. Custom-designed bait libraries were used to target the coding regions of 480 genes (**Supplementary Table 1**)
Genes (38): ALK BRAF CBFB CIC CLDN18 ETV6 EWSR1 FGFR1 FGFR2 FGFR3 FOXO1 FUS JAK2 JAZF1 MET MYB MYBL1 NTRK1 NTRK2 NTRK3 NUTM1 PAX8 PDGFB PDGFRB PRKACA PRKCA RAF1 RELA RET ROS1 RUNX1 SS18 STAT6 TFE3 TFEB TMPRSS2 USP6 YWHAE
